Source: Rummagene, which extracts columns of genes from supplementary tables. Genes are given as human symbols even where the study used another organism, and not in the table's order.

Genes (26): CHD5, CNTN1, CRHBP, CYP46A1, ELMOD1, FMN2, HPCAL4, IL6, ITLN1, KCNA1, KLHL14, LNX1, LRP1B, MAPK4, MEOX2, NLGN1, NRXN1, PCDH20, PLP1, PMP2, PPP1R1A, PTPN5, SCN3A, SOX10, TAC1, ZNF536
Column: 41598_2020_61422_MOESM8_ESM.xlsx-Prominent_proteins_within_loses-Unnamed_1
Caption: all lost and gained edges to build multi-cancer loss and gain profiles, respectively (Table **S7**)  Table S7

Genes (12): ACTA1, AMHR2, APOA1, CACNA1A, ESRRB, HSPA1L, NOS2, PCK1, RPL10A, USHBP1, VEGFD, VTN
Column: 41598_2020_61422_MOESM3_ESM.xlsx-Supplementary_Table_II-Unnamed_6
Caption: based on the global PPIN were retained within the reduced high-confidence set (see Table **S2**)  Table S2

Paper: PMC7062722
